Paper: PMC10817956
Source: Rummagene, which extracts columns of genes from supplementary tables. Genes are given as human symbols even where the study used another organism, and not in the table's order.

Column: 41598_2024_52569_MOESM2_ESM.xlsx-Table_S4-Unnamed_5
Genes (169): ACBD3, ACTR6, ADCY1, ADGRB2, ADGRB3, ADGRL4, AGMAT, AGMO, AHI1, ANKS1B, ANO2, AP2A2, AP2B1, ARHGAP15, ARHGAP21, ARHGAP6, ARL4A, ARMC3, ASCC3, BCL11A, BCL11B, BCLAF1, BEAN1, BEND5, BLVRA, BRD1, CAMK2N1, CASP10, CASP8, CASP9, CD9, CD93, CDA, CDK14, CFAP36, CHID1, CKLF, CMTM3, CMTM4, CPZ, CTRC, DDX19B, DGKB, DIP2C, DNAJC16, DRC7, EDN1, EEF2, EFEMP1, EFHD2, EGFR, EML6, EPHB6, ERBB4, EVC2, FANCM, FAR2, FBXL7, FGD4, FKBP4, FMN1, FOXJ2, FOXM1, GDF7, GFM1, GPC5, GRM3, GRM5, HECW1, HS1BP3, INTS3, IRF2, KATNB1, KCNC1, KCNN3, KIAA1217, LANCL2, LDAH, LRMDA, LRP1B, LRP8, LSM5, LXN, MAP2K7, MEOX2, MFSD1, MIS18BP1, MLF1, MRPL32, MRPS17, MTFR2, MUC6, NAE1, NECAP1, NFIA, NIPSNAP2, NKX2-1, NMRK2, NPSR1, NXPH1, ORC5, PAPOLG, PDE7B, PEX13, PHF14, PIAS4, PIEZO2, PINK1, PIP4K2A, PLA2G2A, PLA2G5, PNPLA3, PNPT1, PPIF, PPP1R12B, PRKD1, PRMT3, PRMT8, PSMA2, PTF1A, PUS10, QKI, RALGAPA1, RARRES1, REL, RHNO1, RSPO3, RSRC1, RTN4, SANBR, SCIN, SCYL2, SEC61G, SH3KBP1, SLC25A21, SLC27A3, SMARCE1, SOX6, SPTBN1, ST6GAL2, STK17A, STK32B, STXBP6, SVOPL, SYT1, TAFA5, TBC1D32, TEAD4, TENM4, TERB1, TK2, TMEM51, TPK1, TRAK2, TRIM24, TSNARE1, TSPAN9, TULP3, TYR, UBXN10, UNC5D, USP34, VOPP1, VWF, XPO1, ZBED4, ZC3H6, ZMIZ1, ZMYND11

Column: 41598_2024_52569_MOESM2_ESM.xlsx-Table_S5-Unnamed_6
Genes (19): AGR2, AP2A2, ARG2, ARHGAP15, BICD1, CHID1, CKLF, CMTM3, KALRN, MRPS18A, MUC6, NFIA, STRADB, SUPT4H1, TK2, TRAK2, TRIM24, TSPAN13, VTI1B

Column: 41598_2024_52569_MOESM2_ESM.xlsx-Table_S6-Unnamed_12
Genes (10): ARG2, ARHGAP15, BICD1, DPY19L1, KALRN, MRPS18A, MUC6, NFIA, TAFA5, TRIM24

Column: 41598_2024_52569_MOESM2_ESM.xlsx-Table_S7-Unnamed_4
Genes (21): AGR2, AP2A2, ARG2, ARHGAP15, BICD1, CHID1, CKLF, CMTM3, DPY19L1, KALRN, MRPS18A, MUC6, NFIA, RNF43, STRADB, SUPT4H1, TAFA5, TK2, TRAK2, TRIM24, TSPAN13

Column: 41598_2024_52569_MOESM2_ESM.xlsx-Table_S9-Unnamed_5
Genes (5): AP2A2, ARHGAP15, MRPS18A, NFIA, TK2
